Paper: PMC12119803
Gene lists read by software from the paper's tables and supplementary files (Rummagene). Names were converted to human gene symbols, whatever the organism studied; row order is not kept.

Column: 41467_2025_60294_MOESM4_ESM.xlsx-Figure_3-Fig_3d_Transition_zone_band_quantification
Genes (7): B9D2, CC2D2A, GAPDH, TCTN1, TCTN2, TCTN3, TMEM237

Column: 41467_2025_60294_MOESM4_ESM.xlsx-Western_blots-Unnamed_10
Genes (5): B9D2, CC2D2A, TCTN1, TCTN3, TMEM237
